Paper: PMC7097732
Gene lists read by software from the paper's tables and supplementary files (Rummagene). Names were converted to human gene symbols, whatever the organism studied; row order is not kept.

Column: 41556_2013_Article_BFncb2788.nxml--Gene
Caption: recently reviewed76, and some of the non-autophagic functions of ATG genes are shown in **Table 2**  Detailed list of the ATG genes that have been implicated in non-autophagic pathwaysULK1ATG3ATG4BATG5Beclin 1ATG7LC3ATG12ATG14ATG16p150PtdIns3PKC3
Genes (8): MAP1LC3A ATG12 ATG3 ATG4B ATG5 ATG14 ULK1 ATG7
